Paper: PMC4629876
Source: Rummagene, which extracts columns of genes from supplementary tables. Genes are given as human symbols even where the study used another organism, and not in the table's order.

Column: v1.xml-Table_6-Gene
Genes (6): AOPEP, BMP2, FBP2, PALM2AKAP2, PTPRD, STXBP1
